Paper: PMC7244484
Source: Rummagene, which extracts columns of genes from supplementary tables. Genes are given as human symbols even where the study used another organism, and not in the table's order.

Column: 42003_2020_985_MOESM7_ESM.xlsx-Sheet1-Unnamed_2
Caption: innate immune response in this study, using the E. coli endotoxin and Toll-Like Receptor **4**  Supplemental Data 4
Genes (231): ABHD2, ABHD6, ADARB1, ADD3, ADSL, AFF1, AK1, ALDH1A2, ANAPC1, ANKRD44, ANXA11, ARHGAP25, ASB8, ATM, ATOSB, ATP10D, AVPI1, BAIAP2, BAZ2A, BMPR2, BRPF1, CALHM2, CASS4, CBL, CCR2, CD101, CD180, CD244, CD36, CD52, CD9, CDK19, CDS2, CELF2, CEP295NL, CEP85, CFAP206, CHD9, CKLF, CNOT7, COPS7B, CORO1C, CSF1R, CSNK1E, CTBP2, CTDSP2, CXCR4, CXorf38, CYTIP, DAB2, DCAF4L1, DDI2, DENND1B, DENND5B, DEPDC5, DGCR2, DGKA, DGKE, DHRS9, DNAAF4, DNMT3A, DOCK10, DOK2, DSTYK, EEPD1, EFNA3, EIF4EBP2, ENG, ERI1, ESYT1, ESYT2, EVI2B, FABP5, FAM78A, FLRT2, FLVCR2, FOXO1, FUCA1, GAB1, GCNT1, GGA2, GIT1, GNAS, GPAT3, GPR183, GPRIN3, HDAC3, HEG1, HK1, HOGA1, HPCAL1, HSDL2, IK, INPP4A, ITGAE, ITGAL, KCNAB2, KCTD6, KDM2A, KDM3A, KIAA0930, KLHDC10, LBR, LDB1, LPAR6, LPCAT3, MACROH2A1, MAP3K3, MAP4K3, MAPKAPK3, MAZ, MEF2C, MFSD6, MICAL2, MINDY2, MKLN1, MNT, MTUS1, MVP, NCEH1, NFATC3, NFXL1, NSD3, OGG1, OMG, OSBPL11, PARVG, PCM1, PCNA, PDE3B, PDK4, PECAM1, PEX19, PFKFB4, PHAF1, PIAS3, PLGLB1, PLGLB2, PLXDC2, PPARG, PPARGC1A, PPP1R9B, PRDX6, PRRG4, PSME3, PTDSS1, RAB11FIP1, RAB11FIP4, RABGAP1L, RAP2B, RASA1, RASAL1, RBPJ, RCBTB2, RGCC, RMND5A, RNF122, RNF125, RNF7, RPS6KA1, RPS6KA5, RREB1, RSPH3, RTF1, RTL5, RUMY2, S100A4, SAP130, SCAP, SESN1, SETD1A, SETD3, SFMBT1, SH3RF1, SIPA1L2, SLC17A5, SLC23A2, SLC25A19, SLC37A2, SLC44A1, SLC49A4, SLC5A3, SLC7A8, SLC9A6, SMARCC2, SNX30, SP1, SPATS2, SPINT1, SPRED1, ST3GAL5, ST6GALNAC4, STARD7, STK38, STK38L, STRN, TASL, TESK2, TEX2, TGFBR1, TMC6, TMED10, TMED8, TMEM170B, TMEM230, TMEM244, TMEM70, TMT1B, TNFRSF1A, TOMM5, TOR1A, TRERF1, TRPS1, TSTD1, UBASH3B, UBR2, USF1, UTRN, VKORC1L1, VWA5A, WDTC1, YEATS2, ZDHHC7, ZNF106, ZNF148, ZNF331, ZNF398, ZNF592, ZNF615, ZNF652, ZNF740

Column: 42003_2020_985_MOESM7_ESM.xlsx-Sheet1-Unnamed_3
Caption: innate immune response in this study, using the E. coli endotoxin and Toll-Like Receptor **4**  Supplemental Data 4
Genes (230): ABCA6, ABTB2, ABTB3, ACAT2, ACOD1, ACSL1, ACVR2A, ADA, ADORA2A, AGAP3, AK4, AMPD3, ANKRD33B, ARHGEF10L, ARL5B, ATP2B1, B4GALT1, BAALC, BANP, BCL11A, BID, BIRC3, BTG3, C1QTNF1, C1orf122, C2, C3, CACNA2D4, CCL1, CCL20, CCL3, CCL3L1, CCL3L3, CCL4, CCL4L1, CCL4L2, CCM2L, CD40, CD80, CFAP46, CHST2, CKB, CLEC2D, CLIC4, COXFA4L3, CPAMD8, CRIM1, CSF3, CXCL2, CXCL3, D2HGDH, DLL1, DUSP2, DYNLT3, DYRK3, EAF1, EBF1, EHD1, ELOVL7, ETV3, ETV3L, F3, FAM186B, FEZ1, FGF2, FLT1, FOSL1, GCH1, GCKR, GFPT2, GIMAP1-GIMAP5, GJB2, GNG2, GPR132, GPR68, GPR84, GRAMD1A, GRAMD2B, GSDME, HEY1, HHLA2, HIVEP2, HIVEP3, HNRNPCL1, HPN, HRH1, ICAM1, ICOSLG, IER3, IFIH1, IFNGR2, IL10, IL15RA, IL1A, IL1B, IL23A, IL2RA, IL36G, IL6, INHBA, IRAK2, ITGB8, KANK1, KISS1, KMO, LRIG1, LRRC32, LSS, LYPD3, LYRM4, MAFA, MAMLD1, MARCKS, MCOLN2, MFSD2A, MGLL, MIS18A, MLLT6, MMP14, MPZL1, MSANTD3, MVD, MYEOV, NBN, NCR3LG1, NFKB1, NFKB2, NFKBIA, NFKBIB, NFKBIZ, NGF, NINJ1, NLRP3, NRP2, OASL, OPTN, PBX4, PDE4B, PDGFB, PDSS1, PHF19, PIGV, PILRA, PIM2, PKIG, PLAUR, PLD1, PLEKHM3, PLK3, POLR1F, POU2F2, PPP3CC, PRG2, PRR16, PTGER2, PTGER4, PTGIR, PTGS2, PVR, QRICH2, RASGRP1, REL, RELA, RELB, RFFL, RFTN1, RFX5, RHOF, RHOU, RIN2, RIPK2, RNF144B, SAMTOR, SERPINB2, SERPINB9, SFR1, SGPP2, SLAMF7, SLC11A2, SLC22A1, SLC2A6, SLC39A8, SLFN5, SMG9, SNN, SNX10, SOD2, SRC, SSTR2, ST3GAL1, STAT5A, TBC1D9, TFPI2, THBS1, TICAM1, TIFA, TJP2, TMEM44, TNF, TNFAIP3, TNFAIP6, TNFAIP8, TNFRSF18, TNFRSF4, TNFRSF9, TNIK, TNIP1, TNIP3, TNNT2, TRAF1, TRIM36, TRIP10, UBE2I, UBTD2, UPB1, UXS1, VILL, WNT5A, WNT5B, WTAP, YRDC, ZBTB10, ZBTB17, ZC3H12A, ZC3H12C, ZC3H18, ZKSCAN8, ZMIZ2, ZP3, ZSWIM4

Column: 42003_2020_985_MOESM7_ESM.xlsx-Sheet1-Unnamed_4
Caption: innate immune response in this study, using the E. coli endotoxin and Toll-Like Receptor **4**  Supplemental Data 4
Genes (492): AASDHPPT, ABHD15, ABHD18, ABHD2, ABHD6, ACBD6, ADARB1, ADD3, ADSL, AFF1, AGGF1, AGO1, ANAPC4, ANKRA2, ANKRD42, ANKZF1, ANXA1, ANXA11, AP1AR, AP3M1, APBB1IP, ARG2, ARHGAP12, ARHGAP17, ARHGAP19, ARHGAP35, ARHGAP6, ARID4A, ARL3, ARNT, ASTE1, ASXL2, ATG16L1, ATG9A, ATOSB, ATP2B4, ATP6V0C, AVPI1, BAIAP2, BCOR, BICRAL, BKGD, BLMH, BLOC1S2, BMAL1, BRCC3, BRI3BP, BRPF1, BTBD3, C12orf76, C5AR1, C6orf47, C7orf25, CAB39, CAB39L, CACNB1, CALHM2, CAMKK1, CASP2, CBFA2T2, CBFB, CBL, CCDC112, CCDC125, CCDC198, CCR1, CCR2, CD101, CD180, CD36, CD52, CD9, CDK19, CDS2, CEP164, CEP295NL, CEP68, CEP76, CEP85, CFAP206, CHAMP1, CHD9, CHSY1, CLEC17A, CLIP4, CLMN, CLPX, CMTM7, CNEP1R1, CNOT7, COG7, COPS7B, CORO1C, CPNE2, CPOX, CSTF1, CTDSP2, CUL2, CXCR4, CXorf38, CYTH4, CYTIP, DBR1, DCP1B, DCUN1D2, DDI2, DDIT4L, DEDD, DENND5B, DEPDC5, DGKA, DGKE, DHRS9, DNAJC13, DNAJC7, DNMT3A, DOCK11, DOK2, DOP1B, DPF2, DSTYK, EEF1E1, EEPD1, EFNA3, EIF2B4, ERCC4, ESYT2, ETAA1, EVI2B, EVL, EXOC6, FAM13A, FAM13B, FAM217B, FAM228A, FAM234B, FAM78A, FBXL20, FBXO9, FCHSD1, FGD6, FHOD1, FKBP15, FLI1, FLRT2, FLVCR2, FOXO1, FPGT-TNNI3K, GATAD2B, GCNT1, GCOM1, GGA2, GINS3, GLCE, GLT8D1, GNAQ, GOLM1, GPAT3, GPRIN3, GTF2H2C, GTF3C1, GXYLT1, HDAC3, HEATR3, HEBP2, HEG1, HSDL2, IFFO1, IFNLR1, IGF1R, IGF2BP3, IL17RA, IL27RA, ING4, INTS4, IQCE, ISCA2, ITPKB, JADE1, JDP2, JRK, KANSL1, KCNAB2, KCNK13, KCTD5, KCTD6, KDM2A, KDM3A, KIAA0232, KIAA0753, KIAA0930, KIF2A, KIZ, KLHL26, L3MBTL3, LDB1, LGALS3, LNX2, LPAR6, LPIN2, LRRC63, MACROH2A1, MAF, MAN2A2, MAP3K3, MAP4K3, MAPKAPK3, MBD2, MBD4, MBTD1, MCUB, MED21, MED7, MEF2C, MIA2, MIER2, MINDY2, MIS18BP1, MKLN1, MKNK1, MLLT10, MLX, MMACHC, MNT, MORC2, MPHOSPH8, MRPL49, MRTFB, MSI2, MSL3, MTCL2, MTIF3, MTUS1, MVP, MXI1, MYG1, NADK2, NCOA2, NCOA6, NCOR1, NEK4, NEK6, NFATC3, NFRKB, NISCH, NPR3, NPRL2, NRBF2, NSD1, NSD3, NSDHL, NSF, OBI1, OGG1, ORC2, ORC5, OSBPL11, PAQR5, PARVG, PCDHB7, PCGF6, PCM1, PCNA, PDE3B, PDS5B, PECAM1, PFDN1, PHAF1, PHF23, PHKG2, PIGX, PIK3R2, PIK3R4, PIP4K2A, PISD, PLAG1, PLEKHA2, PLGLB2, PLIN3, PLXDC2, POLR2A, POMK, PPARG, PPARGC1A, PPCS, PPFIA1, PPP1CA, PPP1R12B, PPP1R9B, PPP2R5A, PRIMPOL, PRMT9, PRSS53, PRUNE1, PSIP1, PTPN22, PTPN6, PTPRO, RAB11FIP1, RAB29, RABGAP1L, RANBP6, RAP2B, RASA1, RASAL1, RBL1, RBM44, RBPJ, RCBTB2, RCOR3, RFX2, RFXAP, RHOBTB2, RHOT1, RITA1, RMND5A, RNF111, RNF122, RNF168, RNF214, RNF38, RNF7, RPAP2, RPRD2, RPS6KA1, RPS6KA2, RPS6KA5, RPSA2, RREB1, RUNDC1, S100A4, S100PBP, SAP130, SAP30L, SCYL3, SERAC1, SERINC5, SETD1A, SETD1B, SETD3, SGF29, SGK3, SIMC1, SIPA1L2, SIRAL1, SLC16A5, SLC17A5, SLC1A4, SLC23A2, SLC23A3, SLC25A19, SLC25A20, SLC28A3, SLC30A1, SLC31A1, SLC35D4, SLC35E4, SLC37A2, SLC5A3, SLF2, SMARCC2, SMG5, SNAI3, SNAPC2, SNRNP48, SNX30, SP1, SPAST, SRGAP2, SRGAP2B, SRGAP2C, SRPK2, SSBP3, ST3GAL5, ST6GAL1, ST6GALNAC4, STK16, STK38, STK38L, STRN, STX7, STXBP1, STYX, SUFU, SYNRG, TAF11, TAOK3, TASL, TBC1D14, TBC1D8, TCP11L2, TENT4B, TESK2, TEX2, THEMIS2, TMC6, TMED8, TMEM164, TMEM218, TMEM244, TMEM63C, TMEM70, TMLHE, TMTC4, TNFRSF1A, TNRC6A, TOB1, TRAK1, TRERF1, TRIM24, TRIM73, TRMT2B, TSEN2, TSHZ1, TSTD1, TTC31, TTC9C, TUT4, TWF2, TXNIP, UBAC1, UBASH3B, UBE2G1, UBE2R2, UBE2W, UBE3D, UBE4B, UBR2, UBTF, UBXN7, UPF3A, USF1, USP21, USP22, USP3, USP39, VAPB, VASH1, VIPAS39, VPS45, WASF2, WDSUB1, WDTC1, WIPF1, XPC, XPO1, XPO7, YAE1, YEATS2, ZBTB24, ZBTB4, ZBTB44, ZCCHC2, ZCCHC4, ZDHHC7, ZFAND2B, ZMIZ1, ZMYM2, ZNF138, ZNF14, ZNF148, ZNF174, ZNF184, ZNF235, ZNF28, ZNF331, ZNF34, ZNF366, ZNF385A, ZNF398, ZNF416, ZNF486, ZNF557, ZNF558, ZNF564, ZNF576, ZNF589, ZNF592, ZNF652, ZNF675, ZNF680, ZNF714, ZNF740, ZNF763, ZNF765, ZNF780A, ZNF786, ZNF808, ZNF816, ZNF93, ZSWIM7, ZYG11B

Column: 42003_2020_985_MOESM7_ESM.xlsx-Sheet1-Unnamed_5
Caption: innate immune response in this study, using the E. coli endotoxin and Toll-Like Receptor **4**  Supplemental Data 4
Genes (284): A4GALT, ABTB2, ACAT2, ACOD1, ACSL1, ACSL5, ADORA2A, AGRN, AK4, AKT3, AMPD3, ANK2, ARFRP1, ARL5B, ATG7, ATP2B1, B4GALT1, B4GALT5, BAALC, BCL11A, BCL2A1, BID, BIRC3, BTBD19, BTG1, BTG3, C1QTNF1, C3, C3orf52, CASTOR1, CCL1, CCL14, CCL20, CCL3, CCL3L1, CCL3L3, CCL4, CCL4L1, CCL4L2, CCM2L, CCR7, CD200R1L, CD274, CD40, CD82, CDKN2B, CFAP46, CFLAR, CHST2, CKB, CLEC2D, CLIC4, CRIM1, CSF2, CSF3, CTRC, CXCL1, CXCL2, CXCL3, CXCL8, CYLD, DDIT4, DENND5A, DNER, DOCK4, DRAM1, DUSP2, DUSP8, EAF1, EBF1, ECE1, EDN1, EFNA1, EHD1, ELOVL7, ERN1, ETV3, ETV3L, F2RL2, F3, FAM186B, FLT1, FMNL3, FNDC3B, FNDC4, FOSL1, FOXO3, GADD45A, GCH1, GCKR, GCNT4, GFPT2, GIMAP1-GIMAP5, GJB2, GPR132, GPR68, GPR84, GRAMD1A, GRAMD2B, GSAP, GSDME, GYPC, HCK, HEY1, HIVEP1, HIVEP2, HNRNPC, HRH1, HS3ST3B1, ICAM1, IDO2, IER3, IFIH1, IFNGR2, IL10, IL10RB, IL15RA, IL1A, IL1B, IL23A, IL36G, IL6, INHBA, IPCEF1, IRAK2, IRF7, ITGB8, JAG1, KANK1, KCNQ3, LHFPL6, LIF, LRRC32, LSS, LYPD3, LYRM4, MAFF, MAMLD1, MAP3K20, MAP3K5, MARCKS, MCOLN2, MFSD2A, MGLL, MMP3, MN1, MPZL1, MSC, MTF1, MYEOV, MYO1G, NAB1, NBN, NBPF9, NEURL3, NFE2L2, NFKB1, NFKB2, NFKBIA, NFKBIB, NFKBIZ, NGF, NIBAN1, NINJ1, NIPAL4, NKX3-1, NLRP3, NOCT, NR3C1, OASL, OR5B21, OSGIN2, PAEP, PBX4, PDE4B, PDGFB, PDSS1, PELI1, PERP, PHLDA2, PHLDB1, PIGV, PIM2, PIMREG, PLAUR, PLD1, PLEKHF2, PLEKHM3, PLK3, PMAIP1, PNRC1, POPDC3, PPP1R15B, PPP3CC, PSTPIP2, PTGER2, PTGER4, PTGS2, PTPN3, PTPRJ, PTX3, PVR, RASGRP1, RASSF8, RBM17, RCSD1, REL, RELA, RELB, RFFL, RFTN1, RHCG, RHOU, RIN2, RIPK2, RNF144B, RNF151, RRAD, SAMTOR, SCARF1, SCN1B, SERPINB2, SERPINB8, SERPINB9, SERPINE2, SGPP2, SLC11A2, SLC22A1, SLC25A37, SLC2A6, SLC39A8, SLC5A12, SLFN5, SNX10, SOCS3, SOD2, SRC, SRGAP3, SSTR2, ST3GAL1, STAT5A, STX11, STYK1, SUSD6, TAB3, TAP1, TBC1D30, TBC1D9, THAP5, THBS1, TICAM1, TIFA, TJP2, TNC, TNF, TNFAIP2, TNFAIP3, TNFAIP6, TNFAIP8, TNFRSF10B, TNFRSF4, TNFRSF9, TNFSF15, TNIK, TNIP1, TNIP2, TNIP3, TRAF1, TRAF3, TRIM36, TSLP, UBE2E1, UBR4, UBTD2, UGT8, UXS1, WNT5A, WNT5B, WTAP, YRDC, ZBTB10, ZC3H12A, ZC3H12C, ZSWIM4

Column: 42003_2020_985_MOESM5_ESM.xlsx-Gene_lists_for_Figure_1-Unnamed_3
Caption: gestational age and patients without BPD. Differentially expressed genes are listed in Supplementary Data **2**  Supplemental Data 2
Genes (550): AATF, ABCB5, ABCC4, ABRACL, ACAA1, ACAP1, ACAT2, ACTA2, ADCK1, ADM, AGL, AGPAT4, AGTRAP, AK5, AKTIP, ALB, ALG6, ALG9, ALKBH3, ALPK1, ANAPC16, ANKEF1, ANKRD39, ANP32E, ANXA2R, AP4B1, APMAP, APTX, ARF4, ARL6IP4, ARLN, ARPC1A, ASMTL, ASPRV1, ATG101, ATG16L2, ATG9A, ATP5MJ, AUH, B3GAT2, B4GALT4, BATF, BATF3, BAX, BCAP31, BCAS2, BCL2L1, BCS1L, BICD1, BLOC1S1, BRF2, BRMS1, BST2, C11orf68, C14orf39, C4B_2, C9orf78, CAMTA2, CAPG, CARS2, CCDC110, CCDC122, CCNB1, CCR7, CD1C, CD2BP2, CD300A, CD69, CD82, CDADC1, CDC7, CDCA7, CETN3, CFAP299, CFAP97D1, CFP, CHMP2A, CHRNB1, CIRBP, CKM, CLCA4, CLEC12B, CLIC1, CLN3, CLPTM1L, CMAS, CMBL, CNDP2, CNPPD1, COMMD3-BMI1, COMMD5, COQ10A, COQ2, COQ3, COQ5, CPT1B, CRELD2, CSKMT, CTHRC1, CTNNBL1, CXADR, CXCL5, CXCL6, CYB561A3, CYB5D2, CYP7B1, CYREN, DALRD3, DCN, DCTN3, DDIT4, DDX39A, DDX3Y, DDX43, DDX50, DEDD2, DENND10, DGAT1, DGUOK, DHDDS, DHRS1, DHRS7, DIMT1, DIS3L2, DLGAP5, DNTTIP1, DPH5, DPY19L2, DSTNP4, DTNBP1, DUS3L, DUS4L, DVL2, DXO, DYRK4, EBLN1, EBNA1BP2, EDNRA, EEF1D, EIF1AY, EIF3B, EIF3I, EIF4A3, ELAPOR1, EMC4, EOLA2, EPOP, ERMARD, FAABTP, FAH, FAM43A, FBXO21, FBXO22, FCGRT, FCMR, FCN1, FDPS, FEN1, FGG, FGGY, FKBP8, FLOT1, FLOT2, FN3KRP, FRAT1, FUNDC1, FUNDC2, FUS, GABARAPL2, GAD2, GADD45A, GALNT2, GALT, GEMIN7, GGT1, GLRX5, GLYCTK, GMPPB, GMPR2, GNPDA2, GORAB, GPAA1, GPATCH3, GRB2, GTF2B, GTPBP6, H2AC18, H2BC18, H3-5, H3C13, HAX1, HCK, HIGD1A, HINT3, HLA-DRB4, HMGCL, HNRNPA0, HNRNPA2B1, HNRNPA3, HNRNPAB, HNRNPDL, HNRNPH3, HOXA4, HPF1, HSFY2, HSPA13, HTRA2, ICAM4, IER2, IFITM10, IMPDH2, IMPG2, INPP5K, INSIG2, INSL4, IPO8, JAGN1, JPT1, JTB, KATNA1, KBTBD7, KCNJ1, KCNJ2, KDM5D, KEAP1, KHNYN, KIAA2013, KLHDC2, KLHL13, KLHL42, KLRC1, KLRC4-KLRK1, L2HGDH, L3MBTL4, LAMP3, LAMTOR1, LAMTOR4, LAT2, LBHD1, LDHB, LEAP2, LEPROTL1, LIAS, LIPJ, LMAN2, LOC391322, LONP1, LRRC3, LRRC39, LRRC73, LRRTM2, LSM4, LSM6, LTB, LYRM4, MAGEF1, MAGOH, MAGOHB, MALSU1, MAOA, MAP1LC3A, MATK, MCAT, MCF2L2, MED9, MEMO1, METRNL, METTL13, METTL21A, METTL25B, METTL5, METTL6, MFSD1, MICAL2, MICOS10, MIMS2, MOAP1, MORC1, MPC2, MPPE1, MREG, MRGBP, MRPL14, MRPL16, MRPL2, MRPL22, MRPL27, MRPL46, MRPS23, MRPS9, MSC, MTARC2, MTX2, MVD, MYDGF, MYEF2, MYL6B, MYO1D, NAALAD2, NAGK, NAGPA, NARF, NAT9, NCBP2AS2, NDP, NDUFAF1, NDUFAF5, NDUFS2, NFKB2, NHLRC1, NINJ1, NIPSNAP3A, NIT1, NLRP3, NME1, NME7, NOAZFP, NPM1, NR1H2, NR2C2AP, NSUN5, NT5DC1, NUBPL, NUDCD2, NUDT22, NUDT5, NUDT6, NUDT9, NUP37, OARD1, OR12D2, OR4A16, OR51A4, OR5A2, OR5P2, OSGEP, OTOGL, OXSM, P4HA1, PARL, PBX2, PCYT2, PDRG1, PEX7, PFDN2, PGK1, PIGBOS1, PIGC, PIGW, PIGX, PIN4, PIP4P1, PKN1, PLAC8, PLEKHJ1, PLOD2, PMM1, PNPLA1, POLR1H, POLR3K, POP5, POPDC1, PPIC, PPIH, PPM1H, PPP1R3A, PPP1R3F, PQBP1, PRDX5, PRG2, PRKCG, PRKD2, PROX1, PSMB6, PSMC5, PSMD13, PSMD4, PSPC1, PSTPIP1, PTPN20, RAB24, RAB27A, RAB40AL, RALB, RAP2C, RBM12, RBM17, RBM3, RCHY1, RDH5, RETREG1, REXO2, RFC2, RFT1, RFXAP, RHOH, RNF10, RNF114, RNF141, RNF181, RPIA, RPL22, RPL30, RPS15A, RPS29, RPS4Y1, RPS4Y2, RPS9, RSL24D1, RUVBL1, RUVBL2, RWDD3, SARM1, SCN1A, SCN1B, SCPEP1, SDF2, SDHAF3, SEC61G, SEMA7A, SERF2, SERTAD1, SFT2D1, SHCBP1, SHOX2, SIRT7, SLC16A13, SLC22A14, SLC22A16, SLC25A14, SLC25A15, SLC25A16, SLC25A39, SLC35B2, SLC39A3, SLC3A2, SLCO4C1, SMAD4, SMARCAL1, SMARCE1, SMIM14, SMIM8, SNCA, SNRPE, SNX17, SOCS1, SOCS3, SPAG7, SPC25, SPG7, SPINT2, SPPL3, SPRYD7, SRSF1, SRSF3, SSNA1, ST14, ST6GALNAC2, ST8SIA6, STAT5A, STOML2, STX10, STX18, STX4, STXBP5L, STYXL1, SUCLA2, SYCP3, SYT14, SYTL2, TAF10, TAGLN2, TAS2R13, TATDN1, TDRD1, TEX30, TIFA, TIMM17A, TIMM17B, TLL1, TM9SF1, TMC6, TMED1, TMED9, TMEM101, TMEM167B, TMEM185A, TMEM216, TMEM218, TMEM258, TMEM39A, TMEM88, TMEM9B, TMOD1, TNFRSF10B, TNIP2, TOMM5, TOR4A, TP53I3, TPMT, TPRA1, TRAPPC3, TRAT1, TRIM27, TRMT1, TRMT112, TSPAN2, TSPO, TUBGCP2, TVP23B, TVP23C, TWIST1, TWIST2, TXNL4B, TYW2, UBXN8, UCHL5, UNC13D, UNC50, UQCR11, URM1, UROD, USP9Y, UTY, VAMP1, VCPKMT, VPS26B, VPS72, VSIR, WBP2, WDR35, WDR74, WDR83, WHR1, WNT5A, YIF1A, YRDC, ZCCHC12, ZFAND1, ZMIZ2, ZNF22, ZNF276, ZNF284, ZNF300, ZNF319, ZNF394, ZNF581, ZNF687, ZNHIT6, ZSCAN9

Column: 42003_2020_985_MOESM5_ESM.xlsx-Gene_lists_for_Figure_1-Unnamed_5
Caption: gestational age and patients without BPD. Differentially expressed genes are listed in Supplementary Data **2**  Supplemental Data 2
Genes (961): AAR2, ABCB10, ABCB5, ABCC3, ABCD4, ABHD6, ABHD8, ABL1, ACACA, ACAD8, ACBD3, ACLY, ACO1, ACOT1, ACOT11, ACOT4, ACOT7, ACP2, ACP5, ACTR1A, ADAMTS9, ADAMTSL4, ADAP2, ADCY9, ADH5, ADI1, ADPRH, AGAP1, AGAP5, AGBL5, AGL, AGPS, AHCY, AIMP2, AK1, AK3, AKAP1, AKT1, ALDH18A1, ALDH2, ALDH7A1, ALG1, ALG3, ALG8, ALKBH5, ALKBH7, ALKBH8, ALOX5, ALPK3, AMACR, AMER1, AMFR, AMIGO2, AMZ2, ANGEL1, ANGEL2, ANKRD16, AP1M1, AP1S1, AP2M1, AP2S1, APCS, APH1A, APOC1, APOL6, APP, AQP3, ARHGEF10L, ARHGEF3, ARL1, ARL2, ARL2BP, ARMC1, ARMC10, ARPIN-AP3S2, ARSA, ARSB, ARSK, ATG5, ATIC, ATL1, ATP10D, ATP13A1, ATP2A2, ATP5F1C, ATP5F1E, ATP5MK, ATP5PO, ATP6V0A2, ATP6V0C, ATP6V0D2, ATP8B1, ATPAF1, ATR, ATRN, B3GLCT, BACE1, BAG2, BBS2, BLTP2, BLTP3A, BMS1, BORA, BPHL, BPNT1, BTBD1, C17orf75, C19orf53, C1GALT1C1, C1orf54, C2CD2, C2CD2L, C5orf34, CAAP1, CABIN1, CAMK2D, CAMKMT, CAMLG, CAPN1, CARF, CARM1, CARS2, CASP7, CAT, CBR1, CCDC169, CCDC175, CCL18, CCNJ, CD151, CD248, CD276, CD36, CD46, CD47, CD81, CDC16, CDC25A, CDC40, CDC7, CDH1, CDH20, CDK10, CDK18, CDK5, CDK6, CDS1, CDS2, CEBPG, CEBPZOS, CENPV, CEP15, CEP170B, CEP55, CEP70, CEP78, CERCAM, CERS6, CHEK1, CHPT1, CHST11, CIP2A, CLCF1, CLDN1, CLDN23, CLN5, CLPTM1, CLSTN1, CMC4, CNIH1, COBLL1, COLEC12, COLGALT1, COMT, COPB2, COPG1, COPS3, COPZ1, COQ9, COX5B, COX6A1, COXFA4, CPEB3, CPOX, CPT1A, CRAMP1, CREB3L2, CROT, CRTC3, CSE1L, CSRNP2, CSRP1, CST3, CTNS, CTPS1, CTSO, CTSV, CYB5A, CYP2R1, CYP2U1, CYP4X1, CYTL1, DCBLD1, DCBLD2, DCLK2, DCSTAMP, DCTD, DDB2, DDIT4L, DDOST, DDX51, DEPDC1, DHRS3, DHX58, DIS3L2, DIXDC1, DLAT, DMAC2L, DMRTA2, DNAAF2, DNAH14, DNAH5, DNAJA3, DNAJC25, DNAJC28, DNAJC6, DNAJC9, DOLPP1, DPAGT1, DPH6, DPY19L4, DRAM2, DSTN, DTWD1, DUS4L, DUSP14, DUT, DYNLL2, DZANK1, DZIP3, ECI2, EDEM2, EEF1E1, EEF1G, EFHC1, EHHADH, EHMT2, EI24, EID1, EIF2AK4, EIF2D, EIF3F, ELAC2, ELAVL1, ELP1, ELP4, EMC1, EMILIN2, ENO2, ENTPD5, EPAS1, EPB41L1, EPB41L2, EPCAM, EPDR1, ERAP1, ERCC5, ERI3, ERMP1, ETFA, EXD2, EXOC4, EXT2, EXTL2, FABP4, FAHD2B, FAIM, FAM114A1, FAM120A, FAM120C, FAM162A, FAM25A, FASTKD1, FBXL17, FBXO21, FBXO31, FBXO4, FBXO7, FECH, FGD6, FGF14, FICD, FITM2, FKBP14, FKBP7, FKBP9, FMNL2, FRK, FRMD4A, FRMD6, FTCDNL1, FUNDC1, FXN, G3BP2, G6PC3, GANAB, GASK1B, GATB, GATC, GCN1, GCNT2, GCNT3, GCSH, GDE1, GFPT1, GID4, GLB1, GLRX, GNAI2, GNL3, GNPDA2, GOLGA7B, GOT2, GPAM, GPHRA, GPHRB, GPI, GPR137B, GPR180, GPRIN3, GPSM2, GRIK1, GRM1, GSTCD, GSTP1, GSTT1, GTF2H3, GTF2H5, GTF3A, GTPBP10, GTPBP8, GUF1, GUSB, H2AJ, H2BC14, H3C4, H4C3, H4C5, HABP4, HACD1, HACD2, HACD3, HADHB, HAUS2, HAUS3, HDAC8, HDHD2, HEATR3, HEATR5A, HEATR5B, HERC2, HERC3, HFE, HIC1, HIF1AN, HIKESHI, HIRIP3, HK1, HK2, HLA-DMB, HLTF, HNRNPR, HPS3, HPS6, HSD3B7, HSF2BP, HTT, HYOU1, IARS2, IBTK, ICA1, ID3, IDE, IER3IP1, IFFO2, IFNLR1, IFT172, IFT54, IKBIP, IL7R, IMMP1L, INCENP, INF2, INO80E, INPPL1, INTS10, INTS14, INTS7, INTU, IPO13, IQCK, IQSEC2, ITGA3, ITGA6, ITGB3, ITGB5, ITGB6, ITPK1, JMJD4, KAT2A, KCNE2, KCNJ1, KCNJ14, KCTD3, KDELR1, KDELR2, KHSRP, KIAA0930, KIF1C, KIF3A, KLHDC10, KLHL42, KLKB1, KPNA2, KYAT3, LAMB2, LAMC2, LANCL1, LARP1, LCA5, LCLAT1, LEPROTL1, LETMD1, LGALS3BP, LHFPL2, LIFR, LIMK1, LMAN1, LMBRD2, LMO7, LNP1, LNPEP, LONP2, LPAR5, LRBA, LRP1, LRP12, LRRC1, LRRC75A, LSM11, LSM7, MAF1, MAGT1, MAN1B1, MAN2A1, MAN2B2, MANEA, MAP3K6, MAP7, MAPKAPK3, MBNL2, MCM3, MCM4, MCPH1, MDH1, MDN1, ME2, ME3, MED24, MESD, METTL2A, MFAP5, MFHAS1, MGMT, MGST3, MINK1, MIPEP, MKNK1, MKRN2, MLANA, MMAB, MMD, MMS22L, MNS1, MORC4, MOSPD1, MPC1, MPHOSPH9, MPI, MRI1, MRPL19, MRPL3, MRPL37, MRPL40, MRPL42, MRPL45, MRPL50, MRPL58, MRPL9, MRPS18B, MRPS27, MRPS30, MRPS33, MRS2, MSANTD3, MSH2, MSH5, MSH6, MSR1, MSRB2, MSTO1, MTFMT, MTFR1L, MTHFD1, MTHFD1L, MTNAP1, MTR, MTX2, MTX3, MVP, MYH3, MYO1C, NACC1, NAPEPLD, NARS2, NAXD, NAXE, NBEAL1, NCEH1, NCLN, NDC1, NDRG3, NDUFAB1, NDUFB2, NDUFB6, NDUFS1, NEGR1, NHLRC3, NIPAL2, NIPAL3, NKRF, NLK, NMD3, NNT, NOB1, NOD1, NOPCHAP1, NR1H3, NR1I2, NR2F1, NREP, NSD2, NSMCE4A, NT5C1B, NT5C3B, NT5DC1, NTHL1, NUDT12, NUDT17, NUP155, NUP210, NUP43, NUP54, NUS1, NWD2, OLA1, OLFML2B, OR8G1, OSBPL10, OSGEPL1, OSMR, OSTC, OXNAD1, P2RY1, P3H1, P4HA2, P4HB, PABIR1, PACC1, PAFAH2, PAICS, PALM2AKAP2, PAM, PAN2, PAPSS2, PARP1, PARP12, PARVB, PCBD1, PCED1A, PCK2, PCSK5, PDCD1LG2, PDIA4, PDIA5, PDIA6, PDIK1L, PDK1, PEX1, PEX13, PEX3, PGM1, PGM2, PGM3, PGRMC1, PHYH, PI4K2B, PIEZO1, PIGA, PIGH, PIGS, PIGT, PIGY, PINX1, PITRM1, PKHD1L1, PLA2G12A, PLA2G15, PLD3, PLEKHA1, PLEKHA8, PLOD2, PLS3, PLXND1, PML, PMS1, PNPT1, POGLUT3, POLA1, POLD2, POLE, POMGNT1, PON2, PPA1, PPA2, PPARGC1B, PPCS, PPFIA2, PPIB, PPIL3, PPIP5K1, PPP1R37, PPP2R3A, PPP2R5D, PPP5C, PPT1, PRDM4, PRDX3, PRDX4, PRKAB2, PRKACB, PRKAR2B, PRKX, PRMT9, PRPF19, PRRC1, PSEN2, PTPMT1, PTPN21, PTPN4, PTPRF, PTPRM, PUS7L, PYGB, RAB4A, RAP1GDS1, RAP2A, RASGRF2, RASSF4, RBBP9, RBM43, RBMS1, RBP4, RCC1L, RCL1, RCN2, RDH10, RECK, REEP5, RFXAP, RGS12, RIDA, RIOK2, RIOX2, RLIG1, RNF113A, RNF4, RNF6, RNLS, RNPEP, RPE, RPL29, RPL39L, RPL4, RPL8, RPLP1, RPN1, RPN2, RPS5, RPUSD2, RSAD1, RTL8C, RUVBL1, RWDD2A, RXYLT1, SACS, SAMHD1, SARS2, SCAMP2, SCAP, SCARB2, SCCPDH, SCD, SCFD2, SCP2, SDC2, SEC16B, SEC23B, SEC23IP, SEC24D, SEC31A, SEC61A1, SEC63, SELENOI, SELENOT, SELENOW, SEMA3C, SEPHS1, SERINC2, SETD6, SETD7, SFMBT1, SFXN3, SFXN4, SGPP1, SH3YL1, SHANK3, SHARPIN, SHLD2, SHQ1, SIAE, SIGMAR1, SIK2, SIKE1, SIPA1L3, SKIC3, SKP2, SLC17A9, SLC20A2, SLC22A5, SLC25A30, SLC25A38, SLC25A43, SLC25A46, SLC30A7, SLC33A1, SLC35B4, SLC35D2, SLC37A4, SLC39A10, SLC39A9, SLC49A3, SLC60A2, SLC68A1, SLC71A2, SLC7A6, SLC7A8, SLC9A6, SLCO2B1, SLX4, SMARCAL1, SMIM13, SMIM30, SMPD4, SMYD2, SMYD4, SNAPC3, SNRPA, SNTB1, SNX10, SNX24, SNX5, SNX7, SORD, SORT1, SPECC1, SPINT1, SPR, SPRED1, SPRING1, SPRYD4, SRD5A3, SRM, SSR3, ST14, STAC, STARD7, STEAP1B, STMN1, STN1, STOM, STRADB, STX17, STX2, SUCLG2, SUCNR1, SUMF2, SUN1, SUV39H2, SYNGR2, TACR1, TAPBPL, TAPT1, TARBP1, TBC1D19, TBC1D8B, TBCK, TBX18, TCAF1, TCAIM, TCEAL1, TCTN3, TDRD6, TENT5A, TEX261, TGDS, TGM2, THEM4, THRB, TIMM21, TIMM9, TIMP4, TIPE3, TM4SF19, TMED10, TMED3, TMEM109, TMEM117, TMEM135, TMEM144, TMEM14C, TMEM150A, TMEM163, TMEM170A, TMEM181, TMEM219, TMEM237, TMEM243, TMEM245, TMEM248, TMEM254, TMEM263, TMEM33, TMEM41A, TMEM44, TMEM62, TMEM63A, TMEM69, TMEM97, TOM1L1, TOMM40, TOP1MT, TP53, TP53RK, TPD52, TPD52L1, TPRG1, TRAM2, TREM2, TRIM32, TRMT10C, TRMT13, TRPV2, TRPV4, TRUB1, TSKU, TSLIG3A, TSLIG3B, TSPAN15, TSPAN31, TSTD1, TTC23, TTLL12, TTLL7, TUBA1C, TUBB, TUBG1, TUBG2, TVP23C, TWSG1, TXK, TXNDC11, TXNDC9, TYW3, UBA5, UBE2G2, UBE2L6, UBL4A, UCK2, UCP2, UGDH, UGGT1, UHRF1, UNG, UQCC2, URB2, UROD, USO1, USP1, USP13, USP2, USP45, VAMP4, VARS1, VAT1, VDAC2, VKORC1L1, VPS50, VWA5A, WDR3, WDR41, WDR43, WDR45B, WDR5, WFS1, YIPF5, YTHDF1, YWHAG, YWHAQ, ZBTB14, ZBTB41, ZBTB47, ZBTB8A, ZBTB9, ZCRB1, ZDHHC21, ZDHHC9, ZFP30, ZFP64, ZFP90, ZHX3, ZKSCAN4, ZNF181, ZNF2, ZNF202, ZNF22, ZNF25, ZNF382, ZNF442, ZNF548, ZNF558, ZNF564, ZNF570, ZNF585B, ZNF589, ZNF620, ZNF670, ZNF789, ZWILCH, ZXDB, ZYG11B

Column: 42003_2020_985_MOESM5_ESM.xlsx-Gene_lists_for_Figure_1-Unnamed_6
Caption: gestational age and patients without BPD. Differentially expressed genes are listed in Supplementary Data **2**  Supplemental Data 2
Genes (308): ACAT2, ADA, ADAM19, ADGRB1, ADGRG3, AGER, AGO2, ALPL, ANKRD22, ANKRD33, ANKRD55, ANXA3, APELA, APOBEC3A_B, ARAP1, ARG1, ARHGAP9, ATG2A, ATG3, ATG7, ATP2B1, BCL2A1, BCL2L11, BCL6, BET1L, BRAF, CARD8, CASC3, CASP5, CCDC57, CCDC69, CCRL2, CD177, CD300E, CD300LB, CD38, CD48, CEACAM1, CEACAM3, CERS4, CFP, CHD3, CHIC2, CHRNB2, CLCN6, CLEC18B, CLEC4D, CLEC4E, CPD, CREM, CRTC2, CSF2RB, CSF3R, CSGALNACT1, CWC25, CXorf65, CYB5D1, CYFIP2, CYRIB, DENND3, DENND5A, DOCK4, DSE, DYRK1A, EDEM1, EDN1, EPDR1, ERBIN, ERV3-1, EVI2A, EWSR1, FBRS, FCAR, FCHSD1, FCN1, FLOT1, FNDC3B, FOS, FPR1, GAB2, GBP5, GDI1, GGT5, GJB7, GK, GNG2, GPR65, GPR84, GSTM1, GTPBP1, HBP1, HCLS1, HDAC5, HEXIM2, HNRNPA2B1, HNRNPH2, HNRNPH3, HPSE, HS3ST3B1, HTR7, ICAM3, IFITM1, IFITM2, IFITM3, IFITM5, IFNGR2, IL16, IL18R1, IL1A, IL1R1, IL36R, INPP5A, INSL3, IRAG2, IRAK3, ITGAD, KATNBL1, KDM6B, KDM7A, KIF21B, KIR2DL4, KLRD1, KMT2E, LAT2, LCP2, LDLR, LETM2, LILRB1, LIMK2, LMLN, LPCAT1, LRFN1, LRRC4, LRRK2, LST1, LTB, LYN, MAB21L3, MAEA, MAP3K7CL, MAST4, MCTP1, MCTP2, MECP2, MEF2D, MEFV, MGAM, MGAM2, MLLT6, MNMIP1, MTF1, MTHFS, N4BP1, NAB1, NAB2, NADK, NAMPT, NAPA, NBN, NBPF15, NBPF9, NCF1, NCF2, NEDD9, NFKBIZ, NFYC, OAF, OR1D5, OR2AG1, OR52K2, ORM1, P2RX1, PADI4, PBX2, PCBP3, PCIF1, PCNX1, PDPK1, PELI2, PGLYRP1, PHACTR1, PIM2, PLA2G5, PLAC8, PLEKHG2, PNPLA1, POC1B, POU2F2, PPIF, PPM1N, PPP1R10, PPP2R2A, PPP4C, PRAMEF10, PRDM8, PRMT2IP, PRR16, PTEN, PTK2B, RALGDS, RARA, RASAL3, RASGRP4, RASSF5, RCSD1, RDH16, RDH5, REC8, REPS2, RESF1, RGL4, RGS16, RGS18, RHOH, RILPL2, RIPOR2, RNF19B, RPRD1A, RSPH10B2, RUNX1, SAFB, SAMSN1, SEC14L1, SEC22B, SELL, SERPINB2, SETD5, SH2D3C, SH3KBP1, SIGLEC14, SLA, SLAMF7, SLC22A1, SLC22A13, SLC22A14, SLC25A13, SLC25A37, SLC27A2, SLC2A3, SLC37A3, SLC6A6, SLC7A11, SLC9A8, SLCO4A1, SLCO4C1, SORL1, SPACA6, SPATA25, SPHK1, SQSTM1, SRA1, SREBF2, STAT6, STK10, STK17B, STK26, STK4, STK40, STX4, SULT1C4, SUMO4, SUSD3, SVOP, TACR3, TAGAP, TANK, TAS2R38, TBC1D2, TBC1D3, TBC1D3B, TBC1D3C, TBC1D7, TECPR2, TET2, TGIF1, TM4SF19, TMEM154, TMEM222, TMEM273, TMEM71, TMEM88, TNFRSF10C, TNFRSF1B, TNIP1, TOM1, TOMM40L, TPD52L2, TRAF3IP3, TREML2, TRIB1, TUG1, TUT7, U2AF1, UBE2B, UBR4, UBXN1, UPB1, USF3, UVRAG, VAV1, VEGFA, WASHC2C, ZEB1, ZNF182, ZNF267, ZNF394, ZNF674, ZNF830

Column: 42003_2020_985_MOESM9_ESM.xlsx-Sheet1-Unnamed_3
Caption: time in both severe BPD and none/mild BPD patient populations (Fig. 5a–c, Supplemental Data **6**)  Supplemental Data 6
Genes (98): ABCA1, ABCB5, ABCC1, ACOT4, ADCY3, ADTRP, AKR1C2, AKR1C3, AKR1C4, APOC1, BACE2, BAHD1, BCAR3, BNC2, C1QC, CAVIN4, CCL13, CCL18, CD209, CD74, CDCP1, CLDN23, CNRIP1, COLEC12, COMT, CRAMP1, CXCL5, DSEL, ENPP4, EPAS1, EPB41L1, EPHX1, FARP1, FBXW10B, FOLR2, FRMD4A, GEMIN5, GNG12, GNPTG, GPD1, GSTT1, HDLBP, HLA-DOA, HS3ST2, IFNA13, IP6K2, ITGB3, KCTD7, LGALS3BP, LILRB5, LIMK1, LRP12, MAP7, MFHAS1, MICALL1, MROH1, MSANTD3, MSTO1, MUC20, NBDY, NCS1, NOL6, NR1H3, PALM2AKAP2, PCOLCE2, PCSK5, PCSK7, PEX14, PIP5K1C, PIR, PLCB3, PLD3, PPBP, PPFIBP1, PPIL2, PPIP5K1, RANBP10, RBP4, RND3, RORA, RRM2, SEMA3C, SIGLEC1, SLC37A1, SLC39A14, SLC47A1, SLC48A1, SPOCD1, SPSB1, STAC, TM9SF1, TRAF3IP2, UBQLN4, URB1, ZHX3, ZKSCAN8, ZNF197, ZNF614

Column: 42003_2020_985_MOESM9_ESM.xlsx-Sheet1-Unnamed_4
Caption: time in both severe BPD and none/mild BPD patient populations (Fig. 5a–c, Supplemental Data **6**)  Supplemental Data 6
Genes (54): AGAP3, AK6, APLNR, AQP3, ARMC9, CC2D1B, CCDC160, CDSN, CFAP52, CFAP54, CYB5R3, DAW1, DDAH1, DLGAP4, DPYSL3, ELK1, FCGR2B, GCLC, GGA1, GOLGA8K, HIGD2A, LSAMP, MANBAL, MAP2K7, MRI1, NECTIN1, NFYA, NOCT, NPAS2, PARVA, PDE4A, PDGFRB, PLCXD1, POU5F1B, RBM11, RDM1, SDF4, SH3D19, SLC19A3, SLC41A1, SPARC, SPMIP3, TEDC1, TGM2, TRIP10, TSPAN8, UPK1B, USF2, WNT8A, YJU2B, ZBED8L, ZNF100, ZNF174, ZNF714
